Paper: PMC4422870
Gene lists read by software from the paper's tables and supplementary files (Rummagene). Names were converted to human gene symbols, whatever the organism studied; row order is not kept.

Column: 11095_2014_Article_1591.nxml--Unnamed_0
Caption: equations describing the state variables, fluxes, and feedback signals are given in Tables II, **III**  Metabolic Fluxes at Steady State Given Different Cell Culture Media Conditions. See Appendix B for More MITOsym®equation DescriptionsF1F2F3F4F5F6F7
Genes (5): ATP5PF F2 F3 F5 F7
